Paper: PMC4246556
Source: Rummagene, which extracts columns of genes from supplementary tables. Genes are given as human symbols even where the study used another organism, and not in the table's order.

Column: 13567_2014_118_MOESM2_ESM.xls-Sheet1-Unnamed_1
Genes (66): ACAN, ACOD1, ADA, ANKK1, APOA4, ATP2A1, AZI2, B2M, BMPR1B, CAMP, CHD7, CRH, CXCL8, DCLRE1C, DEFB1, DRD1, EFNB1, ENTPD2, EPHA6, EPHB1, FABP4, FGF10, FKBP1B, GCH1, GHSR, HOXA9, HSPG2, IFNB1, IGLL1, IHH, IL10, IL11RA, IL12A, IL6, INSR, ITGB3, JAG2, LEAP2, LSAMP, LYZ, MAPK14, MB, MPL, MYBPH, MYOD1, NFKB2, NGF, NRG1, NTRK1, NTRK3, PTPRC, PTPRS, REL, SDK2, SEMA3F, SOD1, SRF, TGFB3, THY1, TIAL1, TLX1, TMEM123, TNFSF8, TRAF3, TTN, WNT3

Column: 13567_2014_Article_118.nxml--Unnamed_0
Caption: and IL-10 were down regulated in infected duck cells with the same viruses (Table **3**)  Differential expression of key immune related genes between HPAIV infected chicken and duck cells (detected by microarray)H5N1-tyEng91JAK-STAT PathwaySTAT3JAK1IFNAR1PIAS2Cytokines and ChemokinesIL8/ CXCLi1(K60)IL6IL10IL18
Genes (7): IFNAR1, IL10, IL18, IL6, JAK1, PIAS2, STAT3
